Paper: PMC10108514
Gene lists read by software from the paper's tables and supplementary files (Rummagene). Names were converted to human gene symbols, whatever the organism studied; row order is not kept.

Column: 12860_2023_Article_475.nxml--Gene_Symbol
Caption: VIC-labelled TaqMan Assay probes (Thermo Fisher Scientific, Waltham, Massachusetts) as listed below in Table **4**  Description of TaqMan Assay probes used in qRT-PCR validation of housekeeping genesALAS1GUSBPOLR2BRRP1VEGFA18SPGK1
Genes (11): PPIA B2M YWHAZ RPL13A RPLP0 GAPDH TFRC TBP GUSB ACTB HPRT1

Column: 12860_2023_Article_475.nxml--Gene
Genes (6): RRP1 VEGFA PGK1 GUSB POLR2B ALAS1

Column: 12860_2023_475_MOESM2_ESM.xlsx-qRT-PCR-Target
Caption: ongoing debate in the literature as to which HKG are stably expressed in hypoxia [17–**2**]  Additional file 2. Preliminary qRT-PCR data analysis of RPL13A, TBP, GAPDH, B2M, VEGFA, using RNA extracted of hADSC cultured in normal and hypoxic conditions
Genes (5): B2M GAPDH RPL13A TBP VEGFA

Column: 12860_2023_475_MOESM3_ESM.xlsx-SelectedHKG_RNAseqData-Unnamed_0
Caption: of HKG were ranked smallest to largest for both CV and L2FC (Additional file **3**)  Additional file 3. Ranking of normalised counts of RNAseq data of Nx-hADSC and Hx-hADSC curated for selected HKG candidates and calculated for CV
Genes (71): ANAPC5 TBC1D22A HPRT1 SLC4A1AP ATXN2 SNAP29 TUBGCP2 CCDC90B GAPDH PMF1 TBP YWHAZ RPS27A ARID3B RPL30 SMARCAL1 IPO8 TFRC RPLP0 G6PD MKNK1 CCAR1 SAMD4B OTUB1 PPIA NME4 WDTC1 PUM1 LDHA HMBS RRP1 SUPT4H1 VPS35L GUSB RUNDC1 HSP90AB1 SLMAP RPL13A REL POMK RAPGEF6 RPS18 PTPN14 PPIH CHFR PGK1 ZNF544 RPL27 CHCHD1 B2M HERC4 CDKN1A NONO DHRSX GGA1 ANAPC15 UBC ACTB POLR3A ALAS1 NASP CCDC125 FRMD8 SRSF9 POLR2B SNRNP200 ARL10 TUBB TMBIM6 PSMC4 SDHA

Column: 12860_2023_475_MOESM3_ESM.xlsx-SelectedHKG_RNAseqData-Unnamed_2
Genes (73): SLC4A1AP RPS27A HERC4 FRMD8 SDHA G6PD HMBS TFRC PGK1 MKNK1 HSP90AB1 ANAPC5 RPS18 GUSB REL TBC1D22A POMK CDKN1A NASP RUNDC1 OTUB1 HBB RPL13A SNAP29 TBP PPIA ATXN2 VPS35L NME4 YWHAZ TMBIM6 CHCHD1 GAPDH CCAR1 ANAPC15 SUPT4H1 PSMC4 CHFR ACTB WDTC1 PUM1 POLR2B ALAS1 DHRSX ARID3B PMF1 CCDC125 ZNF544 HPRT1 SNRNP200 POLR3A SAMD4B GGA1 C3orf49 LDHA SRSF9 SMARCAL1 PTPN14 ARL10 RPL27 SLMAP B2M RAPGEF6 RPL30 RPLP0 CCDC90B TUBB UBC NONO PPIH IPO8 TUBGCP2 RRP1
